Source: Rummagene, which extracts columns of genes from supplementary tables. Genes are given as human symbols even where the study used another organism, and not in the table's order.

Genes (7): IL13, IL13RA1, IL13RA2, IL4R, JAK2, JAK3, STAT6
Column: 41598_2024_81060_MOESM1_ESM.docx-0-Gene; 41598_2024_81060_MOESM2_ESM.xlsx-page-1_table-1-Gene

Genes (11): IL17A, IL17C, IL17F, IL17RA, IL17RB, IL17RC, IL17RD, IL17RE, IL17REL, IL23R, NFKB1
Column: 41598_2024_81060_MOESM1_ESM.docx-1-Gene; 41598_2024_81060_MOESM3_ESM.xlsx-page-1_table-1-Gene

Paper: PMC11733286
